Paper: PMC12926217
Gene lists read by software from the paper's tables and supplementary files (Rummagene). Names were converted to human gene symbols, whatever the organism studied; row order is not kept.

Column: mmc9.xlsx-SupTable7A-Table_S7A_Genes_differentially_expressed_between_NOTCH1_mutant_and_wildtype_cells
Genes (1654): ABAT, ABCA9, ABCB4, ABCC4, ABCG1, ABHD17C, ABHD6, ABI3, ACAT2, ACD, ACOT13, ACOT7, ACP3, ACTA2, ACTB, ACTG1, ACY3, ADA, ADA2, ADAM19, ADAM8, ADAMDEC1, ADAP1, ADD1, ADGRB1, ADGRE5, ADGRG5, ADHFE1, ADM, ADORA2A, ADPRM, AEBP1, AFF3, AGTRAP, AHNAK, AHR, AICDA, AIF1, AIF1L, AK1, AK4, AKAP12, AKAP19, AKAP5, AKNA, AKT1, AKT1S1, AKT3, ALDH1A1, ALDH9A1, ALDOC, ALOX5, ALOX5AP, AMIGO2, ANAPC13, ANK1, ANK3, ANKRD13B, ANLN, ANP32B, ANP32E, ANXA1, ANXA2, ANXA4, ANXA6, AOAH, AP4M1, APBB1IP, APBB2, APOBEC3G, APOC2, APOE, APOL1, APOL2, APOL3, APOL6, APPL2, AQP3, ARAP2, ARFGAP2, ARHGAP11A, ARHGAP11B, ARHGAP17, ARHGAP18, ARHGAP19, ARHGAP24, ARHGAP25, ARHGAP33, ARHGAP42, ARHGAP44, ARHGAP9, ARHGDIB, ARHGEF10L, ARHGEF3, ARHGEF39, ARID3B, ARID5A, ARID5B, ARL4C, ARL5B, ARL6IP1, ARLN, ARMCX2, ARRDC3, ASF1B, ASPM, ASPNAT, ASS1, ASTL, ATAD2, ATAD5, ATF7IP, ATOSA, ATP1A3, ATP1B1, ATP2A3, ATP6V0A1, ATP6V1A, ATP6V1C2, ATP6V1F, ATRIP, ATXN1, AUNIP, AURKA, AURKB, B3GALT9, B4GALT1, B4GALT2, B4GALT3, BACE2, BANK1, BATF, BBC3, BCL11A, BCL11B, BCL2A1, BCL2L11, BCL3, BCL6, BCL9L, BDH1, BEND3, BHLHE40, BHLHE41, BICDL1, BID, BIK, BIN1, BIRC5, BLACAT1, BMAL2, BMP8B, BMPR1A, BNIP3L, BPGM, BPNT1, BRIP1, BRMS1L, BSPRY, BTBD1, BTBD6, BTG1, BTG3, BUB1, BUB1B, BUD13, C11orf68, C17orf58, C18orf54, C1QA, C1QB, C1QC, C1S, C1orf53, C2, C3orf18, C5orf34, C9orf40, CA2, CAB39, CABP4, CACFD1, CACNB1, CADM1, CALHM6, CALM3, CAMK2D, CAMP, CAPG, CARD6, CARHSP1, CARMIL1, CASP1, CASP4, CATSPER2, CBLB, CBX4, CC2D2B, CCDC102A, CCDC137, CCDC141, CCDC150, CCDC24, CCDC28B, CCL18, CCL19, CCL21, CCL3, CCL4, CCL4L2, CCL5, CCM2, CCNA2, CCNB1, CCNB2, CCND1, CCND2, CCND3, CCNE2, CCNF, CCNG2, CCNY, CCR5, CD14, CD163, CD1C, CD2, CD200, CD22, CD24, CD244, CD247, CD27, CD276, CD28, CD300A, CD38, CD3D, CD3E, CD3G, CD4, CD40LG, CD44, CD48, CD5, CD6, CD68, CD69, CD7, CD70, CD72, CD79A, CD79B, CD82, CD83, CD84, CD86, CD8A, CD96, CD99, CDC20, CDC25A, CDC25B, CDC25C, CDC45, CDC6, CDCA2, CDCA3, CDCA4, CDCA5, CDCA7, CDCA8, CDHR1, CDK1, CDK2, CDK4, CDK5, CDK5R1, CDKL5, CDKN1A, CDKN1B, CDKN2C, CDKN3, CDRT4, CDT1, CDYL2, CEBPD, CEMIP2, CEND1, CENPA, CENPE, CENPF, CENPH, CENPI, CENPK, CENPL, CENPM, CENPN, CENPP, CENPS, CENPU, CENPV, CENPW, CEP55, CEP70, CFAP20, CGAS, CHAC1, CHAF1A, CHAF1B, CHDH, CHEK1, CHFR, CHMP2A, CHMP7, CHST15, CHST2, CHST7, CHTF18, CHTF8, CINP, CIP2A, CIT, CKAP2, CKAP2L, CKB, CKLF, CKS1B, CKS2, CLDN1, CLEC17A, CLEC2D, CLEC4C, CLMB, CLNK, CLSPN, CLU, CNDP2, CNIH2, CNIH3, CNKSR2, CNKSR3, CNN2, CNN3, CNP, COBLL1, COCH, COL18A1, COL19A1, COL9A3, COMTD1, COQ7, CORO1B, CPAP, CPNE3, CPNE5, CPNE7, CPSF2, CRACD, CREB3L2, CREBL2, CRIP1, CRTAM, CRYBG1, CRYZ, CSF1R, CSF2RB, CSK, CST7, CTH, CTLA4, CTNNAL1, CTR9, CTSB, CTSD, CTSL, CTTNBP2NL, CUL2, CUL4A, CXCL16, CXCL9, CXCR3, CXCR4, CXCR5, CXCR6, CYBB, CYP51A1, CYREN, CYRIB, CYSTM1, CYTIP, DAAM1, DAB2IP, DACT1, DAP, DAPP1, DBP, DCAF12, DCK, DCUN1D5, DCXR, DDAH1, DDIT3, DDIT4, DDX1, DDX18, DENND1C, DENND4A, DEPDC1, DEPDC1B, DEPP1, DERL3, DFFA, DGKI, DHCR24, DIAPH3, DIPK1B, DISC1, DLGAP5, DLX4, DMD, DNA2, DNAJA1, DNAJA4, DNAJB9, DNAJC18, DNMT1, DOC2B, DOCK3, DOCK5, DOCK8, DOK2, DONSON, DPH3, DPYD, DRAM1, DSCC1, DST, DTHD1, DTL, DTX1, DTX3L, DTX4, DTYMK, DUSP4, DUSP6, DYNC1I1, DZIP3, E2F1, E2F2, E2F3, E2F8, EAF2, EBI3, EBNA1BP2, EBP, ECT2, EDC4, EDN1, EEF1A2, EEIG1, EGLN3, EGR1, EGR2, EGR3, EHD1, EHD3, EIF4E, EIF4E3, EIF4EBP1, ELF1, ELF3, ELL2, ELL3, ELP3, EMID1, EMP3, ENAH, ENC1, ENG, ENO2, ENPP2, ENTPD5, EOMES, EPAS1, EPB41L2, EPG5, EPHB6, EPPK1, EPSTI1, ERCC6L, ESCO2, ESPL1, ESRP1, ETFA, ETS1, ETV5, EVA1B, EVI2A, EVI2B, EVL, EXO1, EXOSC2, EXT1, EZH2, F13A1, F2R, FA2H, FABP5, FADS2, FAM111A, FAM111B, FAM161A, FAM167A, FAM169A, FAM219A, FAM228B, FAM241A, FAM3C, FAM43A, FAM78A, FAM81A, FAM89A, FANCD2, FANCI, FARSA, FAS, FASLG, FBXO25, FBXO43, FBXO5, FBXO6, FCER1G, FCGR2B, FCGR3A, FCGRT, FCHSD2, FCRL2, FCRL3, FCRL5, FCRLA, FDFT1, FEN1, FERMT3, FGD3, FGD4, FGL2, FGR, FHDC1, FHOD1, FILIP1L, FIRRM, FKBP4, FLNA, FLNB, FLT3, FLVCR1, FLYWCH2, FMC1, FMOD, FNDC3A, FNDC3B, FOXF1, FOXM1, FOXO1, FRY, FSCN1, FTH1, FTL, FUCA1, FURIN, FUT7, FYB1, FYN, FZD1, FZD2, G2E3, GABPA, GADD45B, GAL, GAMT, GAS6, GATA3, GATM, GBP1, GBP2, GBP4, GBP5, GCHFR, GCSAM, GEMIN6, GFOD1, GGH, GIMAP1, GIMAP2, GIMAP4, GIMAP5, GIMAP6, GIMAP7, GIMAP8, GINS2, GJC1, GLA, GLCCI1, GLIPR1, GLRX, GLRX5, GLS2, GLTP, GLUL, GLYR1, GM2A, GMIP, GMNN, GMPR2, GNAO1, GNAZ, GNG10, GNG2, GNG4, GNGT2, GOLGA7, GPCPD1, GPM6A, GPM6B, GPNMB, GPR153, GPR160, GPR171, GPR174, GPR18, GPR183, GPR68, GPRASP1, GPRC5C, GPRIN3, GPSM1, GPSM2, GRAMD2B, GRAP2, GRB7, GRK5, GRM4, GRPEL1, GSDMD, GSN, GSTZ1, GTF2A2, GTSE1, GUCD1, GYG1, GYPC, GYS1, GZF1, GZMA, GZMB, GZMH, GZMK, GZMM, H1-1, H1-2, H1-3, H1-4, H1-5, H2AC12, H2AC25, H2AC8, H2AJ, H2AX, H2AZ1, H2BC14, H2BC15, H2BC21, H2BC3, H2BC9, H3C10, H3C11, H3C12, H3C8, H4C11, H4C3, HACD1, HAPLN3, HARBI1, HASPIN, HAUS2, HAVCR2, HBP1, HCN3, HCST, HDDC3, HEBP2, HECA, HELLS, HERC5, HES4, HEXIM1, HHEX, HILPDA, HIPK1, HIPK2, HIVEP3, HJURP, HK2, HMCES, HMGB2, HMGCR, HMGCS1, HMMR, HMOX1, HNF1B, HNRNPLL, HOMER3, HPRT1, HPS4, HROB, HS3ST1, HSD17B8, HSDL2, HSP90AA1, HSPA5, HSPB1, HSPH1, HTRA3, HVCN1, HYCC1, HYOU1, ICAM1, ICOS, ID2, ID3, IDH1, IDH2, IFI27L1, IFI35, IFI6, IFIH1, IFITM10, IFITM2, IFNG, IFNGR1, IFT140, IFT172, IFT27, IFT57, IGFBP7, IGSF1, IGSF3, IL10, IL10RA, IL12RB2, IL16, IL17REL, IL18, IL21R, IL2RA, IL2RB, IL32, IL3RA, IL4I1, IL6ST, ILF2, IMPA2, INCENP, INF2, ING1, ING2, ING3, INHBE, INSIG1, IQGAP2, IQGAP3, IRAK1, IRF4, ISCU, ISG20, ITGAL, ITGAX, ITK, ITM2A, ITPKA, JADE1, JAG1, JAG2, JAK3, JAML, JPH3, JUN, JUP, KANK1, KAT8, KATNAL2, KBTBD11, KCNA3, KCNAB2, KCNH2, KCNH3, KCNK1, KDM2B, KDM3A, KDM4B, KDM6B, KIAA0040, KIDINS220, KIF11, KIF14, KIF15, KIF18B, KIF20A, KIF20B, KIF21A, KIF21B, KIF22, KIF23, KIF24, KIF2C, KIF4A, KIFC1, KIFC2, KISS1R, KLF10, KLF11, KLF13, KLF2, KLHDC7B, KLHL14, KLHL23, KLHL32, KLRK1, KNL1, KNSTRN, KPNA2, KREMEN2, KSR2, KXD1, KYNU, L1CAM, LACC1, LACTB, LAMP3, LAMTOR3, LAP3, LAT, LAX1, LBH, LCK, LCP2, LDLR, LDLRAP1, LFNG, LGALS1, LGALS3, LGALS8, LGALS9, LGMN, LHFPL6, LIF, LIG1, LILRA4, LILRB1, LIME1, LIN54, LIN9, LIPA, LMNB1, LPCAT1, LPL, LPP, LPXN, LRFN4, LRG1, LRP1, LRP4, LRRC8C, LRRK2, LRRN1, LRTOMT, LSP1, LTA, LTB, LY6E, LYL1, LYRM1, LYZ, LZIC, MACF1, MACROD2, MAD2L1, MAD2L2, MAF, MAFB, MAN2B2, MANF, MAP1LC3B, MAP2K6, MAP3K5, MAPK7, MARCKSL1, MARCO, MARK2, MARVELD3, MATK, MBP, MCM10, MCM2, MCM3, MCM4, MCM5, MCM6, MCM7, MCMBP, MCRIP1, MCUR1, MDFIC, MDK, MDP1, MED18, MEF2B, MEF2C, MELK, MEST, MEX3D, MFHAS1, MFNG, MGLL, MGST2, MGST3, MICAL2, MID1IP1, MIDEAS, MIS18A, MKI67, MMAB, MMD, MMP24OS, MMS22L, MND1, MNMIP1, MOB1A, MORC4, MOXD1, MPEG1, MPPE1, MS4A1, MS4A4E, MS4A6A, MSH6, MSMO1, MSRB1, MT2A, MTCL1, MTHFD1, MTHFS, MTIF3, MTMR2, MTPN, MTSS2, MUC1, MUC20, MVK, MX1, MXD1, MXD3, MXD4, MYBL2, MYC, MYH10, MYH9, MYL9, MYO1E, MYO1F, MYO1G, MYO5B, MYO6, MYRF, MZB1, NAIF1, NAT14, NAV2, NBL1, NCAPD2, NCAPD3, NCAPG, NCAPG2, NCAPH, NCF2, NCK2, NDC80, NECTIN1, NEDD9, NEIL1, NEK2, NEK6, NEMP1, NETO2, NFE2L2, NFKBID, NFKBIE, NGEF, NHERF1, NHSL1, NHSL3, NIBAN3, NINJ1, NIPAL3, NKG7, NLRC3, NLRP1, NMB, NMI, NOC4L, NOP16, NPC2, NPDC1, NPL, NPNT, NQO1, NQO2, NR1D1, NR1H3, NR4A1, NR4A2, NRARP, NRGN, NRM, NSDHL, NSUN6, NT5C3A, NT5DC2, NTNG1, NUAK2, NUB1, NUCB2, NUDT17, NUF2, NUP62, NUPR1, NUSAP1, OAS1, OAS2, OAS3, OAZ2, OBSCN, ODF2, OIP5, OPTN, ORC1, ORC6, OSTF1, P2RX5, P2RX7, P2RY10, P2RY11, P2RY14, P3H2, P3H4, P4HA1, PACS1, PAG1, PALM2AKAP2, PAOX, PARP10, PARPBP, PATL2, PAX2, PAX5, PBDC1, PBK, PCBD1, PCCB, PCED1B, PCLAF, PCNA, PCSK7, PCYT2, PDCD1, PDCD7, PDCL, PDE3B, PDE4D, PDE4DIP, PDE6B, PDE6G, PDGFA, PDGFD, PDIA5, PDPN, PEAK1, PEG10, PELO, PEX3, PFN2, PGM1, PHACTR1, PHC1, PHEX, PHF11, PHF19, PHGDH, PHLDA3, PI4K2B, PIAS4, PIF1, PIGR, PIK3CG, PIK3R1, PIK3R5, PIM1, PINK1, PIP5K1C, PIR, PITHD1, PKIG, PKM, PKMYT1, PKP3, PLA2G2D, PLA2G7, PLAAT4, PLAC8, PLAG1, PLAUR, PLCG1, PLD3, PLEK, PLEKHA2, PLEKHG1, PLEKHO2, PLIN4, PLK1, PLK3, PLK4, PLP2, PLTP, PLXNC1, PLXND1, PMAIP1, PML, PNMA2, PNOC, PNP, PNRC1, POC1A, POGLUT1, POGLUT3, POLA1, POLD4, POLE2, POLQ, POLR3GL, POU2AF1, POU2AF3, POU2F2, POU3F1, POU3F3, POU6F1, PPCS, PPID, PPL, PPM1K, PPP1R15A, PPP1R18, PPP1R7, PPP2R2B, PPP2R5C, PPP4R4, PRC1, PRDM1, PRDM11, PRDM15, PRDX4, PRELID3A, PREX1, PRF1, PRIM1, PRKACA, PRKACB, PRKAR1B, PRKCH, PRKCZ, PRKD2, PRMT1, PROX1, PRPF19, PRPS2, PRR11, PRR14, PRR18, PRR5, PSAT1, PSMB9, PSMC3IP, PSMF1, PTGDS, PTGER4, PTGIR, PTK2B, PTPRC, PTPRE, PTPRF, PTPRG, PTPRJ, PTPRO, PTPRS, PTTG1, PYHIN1, QPCT, RAB11FIP1, RAB20, RAB25, RAB27A, RAB30, RAB37, RAB4A, RAB7B, RAB8B, RAC2, RAD21, RAD51, RAD54L, RANBP9, RANGAP1, RAP2B, RAPGEF5, RASAL1, RASAL3, RASGRF1, RASGRP1, RASGRP2, RASSF1, RASSF3, RASSF4, RASSF5, RASSF6, RBM47, RBM48, RBM4B, RCBTB2, RCCD1, RCOR1, RCSD1, RDH10, RECQL4, RENBP, REPIN1, RETREG1, RFC2, RFC4, RFC5, RFFL, RFTN1, RGCC, RGS1, RGS2, RGS4, RHEX, RHOBTB2, RHOBTB3, RHOH, RHOU, RIBC2, RIC8A, RIF1, RILPL2, RIMKLB, RMI2, RNASEH2A, RNASET2, RNF125, RNF144B, RNF215, RNF26, RORA, RPP25, RRM1, RRM2, RTKN2, RUMY3, RUNX1, RUNX2, S100A10, S100A11, S100A4, S100A9, S100B, S1PR1, SACK1D, SACK1G, SAMD9L, SAMSN1, SAP30, SAP30L, SAPCD2, SAT1, SAT2, SATB1, SBNO2, SCARB2, SCD, SCD5, SCIMP, SDC3, SDF2, SDF2L1, SDHAF4, SEC24D, SELENON, SELENOP, SELENOW, SELL, SELPLG, SEMA4D, SEMA7A, SEPHS2, SEPSECS, SEPTIN1, SEPTIN2, SERBP1, SERPINA1, SERPINB9, SERPINE2, SERPINF2, SERPING1, SERTAD3, SESN1, SESN2, SESN3, SETD3, SFMBT2, SFTPB, SGCB, SGK1, SGO1, SGO2, SH2D1A, SH2D2A, SH3BGRL3, SH3BP1, SH3BP2, SH3TC1, SH3YL1, SHCBP1, SHTN1, SIAE, SIAH1, SIAH2, SIGLEC14, SIGLEC6, SIPA1, SIRPG, SIRT2, SKA1, SKA3, SKAP1, SLA, SLA2, SLAMF1, SLAMF6, SLAMF7, SLBP, SLC16A6, SLC18B1, SLC1A4, SLC1A5, SLC25A1, SLC25A10, SLC27A2, SLC29A2, SLC2A3, SLC2A4RG, SLC31A1, SLC39A8, SLC40A1, SLC43A3, SLC44A2, SLC6A9, SLC7A1, SLC7A5, SLC7A7, SLC8A1, SLC9A9, SLCO5A1, SLF1, SLFN13, SLFN5, SMAD1, SMC1A, SMC2, SMC4, SMDT1, SMG9, SMIM14, SNRNP25, SNTB1, SNX17, SNX22, SNX8, SNX9, SOCS1, SOCS3, SOD2, SORBS2, SOWAHD, SP110, SPACDR, SPAG5, SPAG7, SPC24, SPC25, SPHK1, SPI1, SPIB, SPIN4, SPR, SPRY2, SPTBN1, SPTY2D1, SRD5A3, SRM, SRRD, SSBP3, ST3GAL5, ST6GAL1, ST6GALNAC6, ST8SIA1, STAP1, STAT1, STAT3, STAT5B, STIL, STING1, STK17A, STK17B, STK35, STK40, STMN1, STMP1, STOM, STX7, SUB1, SUN2, SURF2, SURF6, SUSD3, SUSD6, SYNE1, SYNGR3, SYNPO, SYNRG, SYS1, SYTL2, SYTL3, TACC3, TAF10, TAGAP, TAGLN, TALDO1, TAPBPL, TAS1R3, TBC1D9, TBL1XR1, TBX21, TC2N, TCEA3, TCF19, TCF7, TCL1A, TCN2, TEDC1, TENT4A, TENT5C, TES, TESPA1, TFEC, TGFBI, TGFBR3, TGFBRAP1, TGIF1, TGM2, THEMIS, THEMIS2, THNSL2, TIAM1, TICRR, TIGIT, TIMP1, TIPRL, TK1, TLCD1, TLCD3A, TLE1, TLNRD1, TLR7, TMEM106C, TMEM140, TMEM154, TMEM176A, TMEM176B, TMEM263, TMEM45A, TMPO, TMPRSS3, TMSB4X, TNF, TNFAIP3, TNFRSF13B, TNFRSF17, TNFRSF4, TNFRSF9, TNFSF10, TNFSF14, TNFSF9, TNIK, TNS3, TNXB, TOP2A, TOX, TOX2, TOX4, TP53INP1, TP63, TP73, TPGS2, TPM4, TPX2, TRABD, TRAF1, TRAF3IP2, TRAF3IP3, TRAF4, TRAFD1, TRAIP, TRANK1, TRAP1, TRAPPC1, TRAT1, TRERF1, TRIB1, TRIB2, TRIB3, TRIM2, TRIM22, TRIP13, TRMT1L, TROAP, TRPS1, TRPV2, TSC22D3, TSPAN13, TSPAN4, TSPOAP1, TSPYL1, TTC28, TTF2, TTK, TTN, TUBA1C, TUBA4A, TUBB, TUBB4B, TUBG1, TWNK, TXLNB, TXNDC11, TXNDC5, TXNIP, TYMP, TYMS, TYW3, TZMP1, UBALD2, UBASH3A, UBASH3B, UBB, UBC, UBD, UBE2C, UBE2J1, UBE2Q2, UBE2S, UBE2T, UCHL1, UCP2, UGDH, UHRF1, UNG, USP1, USP53, UTRN, VAMP5, VASH1, VCAM1, VCF2, VDR, VEGFA, VIM, VPS25, VRK3, VSIR, WARS1, WDR3, WDR76, WHRN, WIPF1, WNK2, WNT10A, WNT10B, WNT11, WNT3, WSB1, XBP1, XRCC3, YPEL1, YPEL3, YPEL5, YWHAH, ZAP70, ZBED11, ZBED2, ZBTB16, ZBTB2, ZBTB20, ZC3H12D, ZDHHC8, ZER1, ZFP36L2, ZFTA, ZFYVE21, ZGRF1, ZMAT1, ZMIZ1, ZNF107, ZNF165, ZNF236, ZNF367, ZNF398, ZNF512B, ZNF529, ZNF583, ZNF595, ZNF625, ZNF644, ZNF670, ZNF680, ZNF718, ZNF736, ZNF772, ZNF800, ZNF850, ZNHIT2, ZNRF1, ZWILCH, ZWINT, ZYX
